Paper: PMC9465898
Source: Rummagene, which extracts columns of genes from supplementary tables. Genes are given as human symbols even where the study used another organism, and not in the table's order.

Column: 12974_2022_Article_2585.nxml--Gene
Caption: IL-1βIL-6IL-10TNF-ACCL2CCL3CXCL1CXCL2β-ActinGAPDHPA01
Genes (7): CCL2, CCL3, CXCL1, CXCL2, GAPDH, IL10, IL6
